Gene lists read by software from the paper's tables and supplementary files (Rummagene). Names were converted to human gene symbols, whatever the organism studied; row order is not kept.

Genes (8): IL10, IL22, CD38, CD4, ICOS, IL17A, CD40LG, CD8A
Column: Table1.docx-0-

Paper: PMC13690778
